Paper: PMC12520353
Gene lists read by software from the paper's tables and supplementary files (Rummagene). Names were converted to human gene symbols, whatever the organism studied; row order is not kept.

Column: pone.0334491.s012.docx-0-Genes_list
Genes (42): ADCY2 SIRT7 PRKAR1A TPCN1 PRKACA ADCY5 SIRT2 ADCY8 PRKAR2A PDE4D PDE4A BST1 ACTA2 RYR2 VIM PRKACB P2RY11 ADCY4 ADCY10 CD38 SIRT3 ITPR1 ITPR3 ADCY9 ADCY1 EPCAM SIRT1 TPCN2 RYR1 RAPGEF4 ADCY7 PRKAR2B ADCY3 PRKAR1B RAPGEF3 PDE4B SIRT5 ITPR2 RYR3 ADCY6 SIRT4 SIRT6
